Paper: PMC9972134
Gene lists read by software from the paper's tables and supplementary files (Rummagene). Names were converted to human gene symbols, whatever the organism studied; row order is not kept.

Column: CAM4-12-4761-s001.docx-2-Gene_Symbol
Caption: (62.5%) was determined using random forests (RF) trained on subsets of ‘informative’ genes (Figure **S1**)  Table S1 Table S2 Table S3 Figure S1 Figure S2 Figure S3  Click here for additional data file
Genes (19): CRYBB2, HS6ST1, TNPO3, PRKCZ, ZNF263, GTF3C2, TCERG1L, TMEM50B, EIF4G1, ATP6AP2, UTS2, ZNF586, ALOX5AP, LRRC8A, RPTOR, UTP4, C19orf12, NUP62, TAFA5
